Gene lists read by software from the paper's tables and supplementary files (Rummagene). Names were converted to human gene symbols, whatever the organism studied; row order is not kept.

Genes (6): INAVA, KMT2C, LRRC4, MKI67, SH3PXD2A, SLC26A8
Column: 41467_2023_39761_MOESM4_ESM.xlsx-Sheet1-Unnamed_6
Caption: sample quality control (shown in “Methods”), WGS data from three large rosacea families (including **1**)  Supplementary Data 1

Genes (1379): A2ML1, AADAC, AAK1, AANAT, ABCA3, ABCA9, ABCB4, ABCC12, ABCC3, ABHD1, ABHD5, ABLIM1, ABLIM3, ACAD10, ACAD11, ACADS, ACADSB, ACAN, ACAT1, ACBD4, ACE, ACKR2, ACP3, ACRV1, ACSF3, ACSM4, ACTBL2, ADAM10, ADAM2, ADAM20, ADAM22, ADAMTS12, ADAMTS16, ADAMTS20, ADAMTS9, ADAMTSL1, ADGRE1, ADGRE2, ADGRF3, ADGRG2, ADH7, ADRA1D, ADSS1, ADTRP, AFAP1L1, AFF1, AGAP1, AGBL4, AGPAT2, AGXT2, AHCTF1, AIFM3, AIPL1, AK9, AKAP13, AKAP6, AKAP9, AKNA, ALDH5A1, ALDH8A1, ALKBH1, ALKBH8, ALMS1, ALPI, ALX3, AMBRA1, AMER2, AMPD3, AMPH, AMZ1, ANGPTL8, ANK2, ANKDD1A, ANKDD1B, ANKLE1, ANKMY1, ANKRA2, ANKRD16, ANKRD17, ANKRD24, ANKRD33, ANKRD44, ANKRD45, ANKRD53, ANKRD66, ANKS6, ANO7, AP1G2, APOB, APOBEC1, APOBEC2, APOBEC3G, APOL6, APPL2, APRT, AR, ARAP2, ARAP3, ARHGAP30, ARHGAP4, ARHGAP40, ARHGEF1, ARHGEF10L, ARHGEF40, ARID2, ARMC6, ARMCX4, ARSA, ARSH, ARVCF, ASAP2, ASB13, ASIC2, ASPM, ATAD3C, ATE1, ATG2B, ATL2, ATP10B, ATP12A, ATP2C2, ATP6AP1, ATP6V0A4, ATP8B3, ATP9B, AVIL, AVPR1A, B4GALT4, B9D1, BAZ2B, BBC3, BBS9, BCAN, BEAN1, BECN1, BFAR, BFSP1, BICDL2, BID, BMERB1, BMP1, BMPR2, BOLL, BORA, BRAT1, BRCA1, BRD10, BRD2, BRIP1, BST1, BTBD3, BTD, C15orf61, C21orf91, C3orf18, C3orf22, C3orf80, C5orf34, C8G, CABIN1, CACNA1H, CACNA2D4, CADM3, CAGE1, CAMP, CAMTA2, CAPN2, CARD19, CASP10, CASP8, CASP8AP2, CATSPERB, CBLB, CBR1, CBR3, CC2D2B, CCDC177, CCDC180, CCDC184, CCDC38, CCDC7, CCDC88B, CCER2, CCNJ, CCPG1, CD209, CD36, CD3G, CD48, CDC20B, CDC50B, CDC6, CDCP2, CDH5, CDHR1, CDSN, CDT1, CDX1, CEND1, CEP104, CEP128, CEP152, CEP162, CEP250, CEP350, CEP72, CEP89, CERCAM, CES2, CES3, CETN1, CFAP107, CFAP119, CFAP184, CFAP20DC, CFAP221, CFAP44, CFAP46, CFAP47, CFAP58, CFAP74, CFAP77, CFDP1, CFTR, CHAC1, CHD6, CHML, CHMP4A, CHRD, CHRNB4, CHST12, CHST4, CIAPIN1, CIDEB, CIMIP2C, CIMIP7, CIT, CLDN17, CLIC3, CLTCL1, CMPK2, CMYA5, CNDP1, CNGB1, CNTLN, CNTN2, CNTN5, CNTROB, COASY, COG2, COL11A2, COL17A1, COL18A1, COL19A1, COL22A1, COL28A1, COL3A1, COL4A2, COL5A1, COL5A3, COL6A1, COL6A3, COL6A6, COMTD1, COQ5, COQ9, CORO1C, COXFA4L2, CPA3, CPAMD8, CPAP, CPED1, CPNE3, CPVL, CREB3L2, CREB5, CRHR2, CRISP1, CRNKL1, CROT, CRYBG3, CRYL1, CSAD, CSMD1, CSMD3, CSNK2A3, CSPG5, CTNND2, CTSH, CTU2, CUTA, CUX1, CWF19L2, CXCL13, CYB5B, CYP24A1, CYP26B1, CYP3A5, CYP4F2, CYSLTR2, CYTH4, CZIB, DAB2IP, DAPK2, DAW1, DBF4B, DBH, DCAF13, DCHS2, DCLK2, DCN, DCP1A, DDIAS, DDX54, DEFB1, DENND1A, DEPDC1, DERL3, DHRS2, DHRS9, DHX36, DIPK1A, DIS3, DIS3L, DMBX1, DMKN, DMRTC2, DNAH1, DNAH17, DNAH7, DNAH8, DNAH9, DNPH1, DNTT, DOCK11, DOCK4, DOCK6, DOK5, DOK7, DPEP2, DPH6, DPY19L1, DPYSL4, DQX1, DRC11, DRC8, DRICH1, DSG2, DSG3, DST, DUOX2, DUSP2, DVL1, DYM, DYNC2H1, DYSF, ECE2, ECI2, ECRG4, EDA2R, EDC4, EDEM1, EDNRB, EEF1D, EEF2K, EFHC1, EFR3A, EFS, EGFL6, EGFL7, EGLN2, EHBP1, EHBP1L1, EHD3, EIF4B, ELMO2, ELN, ELP2, ENAM, ENKUR, EP300, EPB41L1, EPB41L2, EPB41L3, EPC1, EPG5, EPPK1, ERBIN, ERC1, ERCC2, ERICH3, ERMAP, ERRFI1, ESCO2, ESYT1, EVPL, EXOC1, EXOSC10, EXOSC5, EXOSC6, EXPH5, EYA3, F5, FABP12, FAHD1, FAM178B, FAM194C, FAM216B, FAM227A, FAM241B, FAM53A, FANCD2, FASLG, FASN, FASTKD1, FASTKD4, FAT1, FAT2, FBN3, FBXO10, FCHSD1, FCRL3, FCSK, FDXR, FETUB, FGD2, FGF20, FGG, FKBP8, FLNA, FLNC, FLRT1, FLT4, FLYWCH1, FMO5, FNDC5, FNDC8, FOCAD, FOLR2, FOXN1, FOXP1, FPGT, FRAS1, FREM1, FREM2, FREM3, FRMPD2, FRMPD3, FRMPD4, FSIP1, FSIP2, FTCD, FUT4, GAA, GABRA6, GADL1, GALK1, GALT, GAMT, GANC, GARRE1, GASK1A, GBP6, GBP7, GCAT, GCKR, GCN1, GEMIN5, GFM1, GFY, GGN, GIGYF1, GIN1, GIPR, GJB5, GJD3, GLI2, GLIPR1L1, GLOD4, GLS2, GLYATL1, GM2A, GMPR, GNA14, GNA15, GNAT1, GNB1L, GOLGA4, GOLIM4, GON4L, GORASP1, GP2, GPAA1, GPR27, GPS2, GPT, GRAMD1A, GRIK2, GRIK5, GRM4, GRM8, GRN, GSE1, GSR, GSTM2, GTF2F1, GTSE1, H1-2, HAUS3, HCFC1R1, HDAC6, HEATR4, HECTD4, HELZ2, HEPACAM, HEPH, HEPHL1, HGD, HIPK4, HLA-DPB1, HOGA1, HOXA10, HPS3, HRH4, HS3ST6, HSD11B1L, HSD17B13, HSF5, HSPA1L, HSPG2, HTR3E, HUS1, HUWE1, IARS2, ICAM1, ICE1, IDI2, IFIH1, IFT38, IFT46, IFT81, IGFALS, IGFLR1, IGFN1, IGSF21, IGSF9, IKBIP, IL16, IL17RC, IL1R1, IL20RB, IL22RA2, IL2RB, IL9, IMPA1, INAVA, INSC, INSL6, INTS11, INTS2, IQGAP3, IRAG2, IRAK3, IRAK4, IRX4, ISM2, ITGA7, ITGAX, ITGB3, ITGB4, ITGBL1, ITIH5, ITIH6, ITPKB, ITPRID2, JADE2, JAK3, KAT2B, KAZN, KBTBD13, KCNC3, KCNK6, KCNMB1, KCNT1, KCNV2, KDF1, KDM3A, KDM5B, KIAA0586, KIAA1210, KIAA1217, KIDINS220, KIF13B, KIF16B, KIF17, KIF19, KIF1C, KIF20B, KIF21A, KIF21B, KIF26A, KIF4A, KIF6, KLHDC4, KLHL13, KLHL30, KLHL32, KLK8, KMT2E, KNDC1, KNG1, KPNA7, KRABD2, KRT19, KRT32, KRTAP5-9, L3MBTL2, L3MBTL4, LAMA3, LAMB1, LAMP3, LANCL1, LAP3, LDAF1, LDB3, LDLRAD3, LGALS3BP, LGI4, LGR4, LIG1, LIMK2, LINGO2, LIPA, LIPM, LLGL2, LMTK1, LNX1, LPA, LPCAT1, LPIN1, LRCH3, LRP2, LRR1, LRRC43, LRRC47, LRRC55, LRRC75A, LRRCC1, LRRD1, LRRIQ3, LRRTM4, LRTM3, LSG1, LTF, LY86, LYG1, LYRM9, MACF1, MAGEB5, MAGEL2, MAGI1, MAJIN, MALRD1, MAN2C1, MAP1S, MAP2, MAP3K15, MAP4K4, MAPK8IP1, MAST2, MATN4, MBIP, MBOAT1, MCC, MCL1, MCM4, MCM7, MCM8, MCPH1, MCTP2, MDGA1, ME2, MED15, MED23, MEGF6, MEI1, MEI4, MEIS3, MESP1, MET, METTL13, METTL21A, METTL21C, MFSD12, MGA, MGAT4B, MICAL3, MITD1, MKI67, MLF1, MLH3, MMP19, MN1, MNDA, MNMIP1, MORN3, MORN5, MPDZ, MPPE1, MROH2B, MRPL39, MRPL44, MRPL50, MRPS11, MRPS18B, MRPS9, MRTFA, MRTO4, MSH2, MSLN, MSMO1, MTF2, MTG2, MTMR14, MTMR4, MTMR7, MTUS1, MUC16, MUC19, MUC2, MUC22, MUC5B, MX2, MYBPC2, MYCBP2, MYF6, MYH13, MYH2, MYH3, MYH6, MYH7, MYL10, MYLK4, MYO15A, MYO1A, MYO3B, MYO7A, MYO9B, MYOCD, MYOM1, MYOM2, N4BP2, NAPRT, NARS1, NBAS, NBEAL1, NBEAL2, NCOA6, NCOR2, NCR3, NDE1, NDUFA11, NDUFB4, NDUFB6, NEB, NECTIN1, NEFM, NEIL3, NEK3, NELFA, NEXN, NFASC, NFATC1, NGEF, NGLY1, NHERF4, NHS, NID1, NIN, NIPSNAP2, NLE1, NLRC3, NLRP8, NMBR, NME4, NOD1, NOD2, NOL3, NOP14, NOP53, NOXO1, NPAS1, NPHP4, NPHS1, NPHS2, NR0B2, NR2C2AP, NRAP, NRIP1, NRK, NSMAF, NUDT17, NUDT18, NUFIP1, NUMA1, NUP107, NUP153, NUP210, NUP214, NXPE2, OBSCN, OBSL1, OCIAD1, OGG1, OLFML2B, OR10H3, OR12D2, OR13F1, OR14A16, OR1A2, OR1I1, OR2C1, OR2L8, OR2S2, OR2V1, OR3A1, OR4D10, OR4D11, OR51E2, OR51I2, OR51L1, OR52E8, OR56A5, OR5D14, OR5M3, OR5M9, OR5T1, ORAI1, OSCAR, OTOG, OTOGL, OTOP3, OXA1L, PACSIN1, PADI1, PADI6, PAG1, PALLD, PALM, PAMR1, PAPPA, PAPSS1, PAX3, PCDH10, PCDHA10, PCDHA5, PCDHB11, PCDHB2, PCDHGA4, PCDHGA7, PCDHGA9, PCDHGB3, PCDHGB6, PCDHGC5, PCM1, PCYOX1, PCYT2, PDCD11, PDE11A, PDE4A, PDF, PDILT, PDLIM2, PDLIM3, PDLIM7, PDPR, PDX1, PDZD7, PDZD9, PEBP4, PER2, PER3, PGC, PHACTR4, PHLDB3, PHLPP1, PIEZO1, PIGG, PIH1D2, PIK3C2G, PIWIL3, PKD1, PLA2G4D, PLA2R1, PLAC8L1, PLB1, PLCE1, PLD2, PLEC, PLEK, PLEK2, PLEKHA5, PLEKHA6, PLEKHF1, PLEKHM2, PLOD3, PLTP, PLXNA1, PMEL, PNLIPRP1, PNPLA3, PODNL1, POLA1, POLM, POLQ, POLR2C, POLR3A, POLRMT, POMT2, POTEA, POU5F2, PPARGC1B, PPFIA3, PPIP5K2, PPM1N, PPP1R27, PRB3, PRDM15, PRLHR, PRMT2IP, PROSER2, PRP4K, PRPF39, PRPH, PRR14, PRR14L, PRR22, PRR35, PRRC2A, PRRC2C, PRRT3, PRSS21, PRSS36, PRSS55, PRTFDC1, PSAPL1, PSD2, PSKH1, PSMB8, PTCH2, PTGIR, PTGS1, PTH2R, PTPN13, PTPRB, PTPRE, PTPRQ, PTPRS, PTPRT, PTX4, PXDNL, PXK, PXT1, PYGL, PYROXD2, QPCT, QTMAN, R3HDM1, RAB25, RAB3GAP2, RAB44, RAD52, RAD54L, RADIL, RALGAPA2, RALGDS, RAP1GAP, RASEF, RASGRP3, RASL10B, RBBP8, RBBP8NL, RBFOX1, RBM19, RBM20, RBM33, RBP3, RCVRN, RDH16, RELN, RETSAT, RFC4, RFESD, RGL3, RGN, RGS22, RGSL1, RHBG, RHOT1, RIF1, RIN3, RINL, RNASE13, RNF112, RNF113B, RNF17, RNF181, RNF213, RNFT2, RNPEPL1, ROBO2, ROS1, RP1L1, RPAP1, RPGR, RPL10L, RPS6KA1, RPS6KL1, RREB1, RRP12, RRP1B, RSAD2, RSPH3, RSPH6A, RTL3, RTL9, RUBCNL, RUFY4, RYR1, S1PR1, S1PR2, S1PR3, SACK1E, SACS, SAMD3, SAMD7, SANBR, SART1, SBSN, SCAF1, SCAP, SCEL, SCN2A, SCN5A, SCP2, SCUBE2, SCYL2, SCYL3, SDF4, SDK2, SEC14L5, SEC14L6, SEC16A, SEC31A, SEH1L, SEL1L2, SEMA6A, SEMA6C, SERPINA1, SERPINA3, SETDB1, SFI1, SFRP1, SGO1, SH2D3C, SH3PXD2A, SHC4, SHISAL2A, SHKBP1, SHPK, SHROOM2, SIAH3, SIRPB1, SKIC3, SKOR1, SLAMF8, SLC12A1, SLC12A2, SLC12A9, SLC17A1, SLC19A1, SLC22A6, SLC24A3, SLC25A1, SLC25A19, SLC25A46, SLC26A8, SLC27A3, SLC27A4, SLC28A1, SLC2A11, SLC2A7, SLC2A8, SLC30A4, SLC30A8, SLC30A9, SLC31A2, SLC33A2, SLC34A1, SLC34A3, SLC35E3, SLC38A12, SLC39A12, SLC45A1, SLC45A4, SLC75A1, SLC8B1, SLCO2A1, SLCO2B1, SLCO3A1, SLIT3, SMAD6, SMAD9, SMG7, SMPDL3B, SNTG2, SORL1, SOX10, SOX5, SP4, SPATA13, SPATA21, SPATA33, SPDYE4, SPECC1L, SPEF2, SPIRE2, SPOCK1, SPON2, SPSB4, SPTB, SPTBN1, SPTBN4, SPTLC1, SRBD1, SRCAP, SRGAP1, SRPK3, SRRM2, SRRM5, SSC5D, SSR2, SSUH2, ST6GAL1, ST8SIA6, STAB2, STARD3, STARD9, STAT5A, STEAP3, STEAP4, STK10, STK17B, STK36, STON2, STX10, STXBP2, SUCO, SUPT5H, SURF6, SUSD4, SVOPL, SYK, SYNE1, SYNJ2, SYTL1, SYTL2, SYTL4, SZT2, TAF1B, TAF1D, TAFA3, TAP2, TASOR, TBATA, TBC1D14, TBC1D16, TBC1D17, TBC1D5, TBXAS1, TCF25, TCF3, TCN2, TDRD12, TDRD3, TEDC1, TEKTL1, TET3, TEX9, TFAP2E, TFIP11, TGM3, TGM5, TGM6, TH, THAP5, THAP6, THNSL2, THSD4, THSD7A, TIMELESS, TIMM17A, TIMM44, TINAG, TJP3, TKTL2, TMED1, TMEM132D, TMEM147, TMEM150A, TMEM158, TMEM179, TMEM184A, TMEM200C, TMEM201, TMEM247, TMEM255B, TMEM268, TMEM54, TMEM80, TMOD4, TMPRSS12, TMPRSS15, TMPRSS7, TMTC1, TMTC4, TNC, TNFRSF13B, TNFRSF19, TNFRSF1B, TNFRSF8, TNIK, TNK2, TNRC6C, TNS1, TNXB, TOGARAM2, TOP1MT, TOP2A, TOR3A, TP73, TPBGL, TPPP2, TPPP3, TPRKB, TPSG1, TRABD2B, TRANK1, TRAPPC12, TRAPPC9, TRIB3, TRIM10, TRIM6, TRIOBP, TRIP10, TRMT44, TRPC4, TRPC4AP, TRPM5, TSC22D4, TSR1, TSSK2, TTC23L, TTC7B, TTC8, TTLL4, TTLL5, TTN, TTYH3, TUBA3C, TUBA8, TUT7, TXNRD2, TYRP1, TYSND1, UCP3, UGDH, UGT2A3, ULBP3, UNC45B, UNK, UQCRH, URI1, UROC1, USF3, USP20, USP43, UTP25, VARS2, VCAN, VEGFC, VGLL2, VIPR2, VSIG10, VTN, VWA2, VWA5B2, VWDE, VWF, WASF2, WASHC5, WDFY4, WDHD1, WDR1, WDR35, WDR62, WDR81, WDR90, WEE2, WHR1, WIPF3, WRN, XAF1, XIRP1, XIRP2, XK, XPNPEP2, XRCC1, XRN2, XYLT2, YBX3, YES1, YJU2B, ZBTB34, ZBTB47, ZBTB7B, ZCCHC17, ZDHHC12, ZDHHC13, ZFAND6, ZFHX2, ZFP36L1, ZFP37, ZFYVE26, ZIC4, ZKSCAN5, ZNF138, ZNF197, ZNF200, ZNF222, ZNF234, ZNF30, ZNF404, ZNF41, ZNF43, ZNF446, ZNF454, ZNF469, ZNF473, ZNF48, ZNF491, ZNF501, ZNF511, ZNF513, ZNF516, ZNF530, ZNF541, ZNF551, ZNF57, ZNF581, ZNF584, ZNF589, ZNF597, ZNF622, ZNF626, ZNF669, ZNF696, ZNF749, ZNF77, ZNF772, ZNF780B, ZNF836, ZNF878, ZNF92, ZPBP2, ZSCAN10, ZSCAN2, ZSWIM1, ZSWIM8
Column: 41467_2023_39761_MOESM5_ESM.xlsx-original-Unnamed_6
Caption: affected members had been collected and performed with WES (Fig. 1 and Supplementary Fig. **2**)  Supplementary Data 2

Paper: PMC10319783
